Paper: PMC7407207
Gene lists read by software from the paper's tables and supplementary files (Rummagene). Names were converted to human gene symbols, whatever the organism studied; row order is not kept.

Column: pharmaceutics-12-00597.nxml--Experimental_Run_Number
Caption: levels of variables for each experimental run, and its measured responses are demonstrated in **Table 2**  Experimental runs, variables levels, and observed responses of SMV-EMLs prepared according to Box–Behnken designSMV Concentration (% w/w)F1F2F3F4F5F6F7F8F9F10F11F12F13F14F15F16F17
Genes (10): ATP5PF, F10, F11, F12, F2, F3, F5, F7, F8, F9
